Gene lists read by software from the paper's tables and supplementary files (Rummagene). Names were converted to human gene symbols, whatever the organism studied; row order is not kept.

Genes (19): RPL22 RPL34 RPL27 RPL38 RPL29 RPL23 UBA52 RPL37 RPL28 RPL32 RPL26 RPL21 RPL18 RPL39 RPL24 RPL35 RPL14 RPL36 RPL41
Column: main.nxml--No
Caption: Molecular docking data of the interactions among the bisphosphonates and 6LU7 are gathered in **Table 2**  Docking parameters of 6LU7 activities of bisphosphonatesL13L14L15L16L17L18L19L20L21L22L23L24L25L26L27L28L29L30L31L32L33L34L35L36L37L38L39L40L41L42

Paper: PMC8978535
